Paper: PMC13560125
Source: Rummagene, which extracts columns of genes from supplementary tables. Genes are given as human symbols even where the study used another organism, and not in the table's order.

Column: 12967_2026_8446_MOESM1_ESM.docx-0-CL3-msCAFs; 12967_2026_8446_MOESM1_ESM.docx-1-CL3-msCAFs
Genes (36): ADM AEBP1 ANGPTL4 ANPEP ARLN BGN BNIP3 BNIP3L DDIT4 EMP3 ENO1 FN1 FTH1 GAPDH HLA-A HLA-C IER3 IFI6 IL32 LDHA LGALS1 LOXL2 MT2A NDRG1 P4HA1 PGK1 PHLDA1 PLOD2 SCG5 SEC61G SERPINE1 TBX3 TGFBI TIMP1 TIMP3 TPI1

Column: 12967_2026_8446_MOESM1_ESM.docx-1-T_cells
Genes (16): BCL11B CD2 CD28 CD3D CD3E CD3G CD6 CD96 GIMAP5 ITM2A LCK NCALD PRKCQ SH2D1A SKAP1 TRAT1

Column: 12967_2026_8446_MOESM1_ESM.docx-1-T_CD4_cells
Genes (20): ANP32B ASF1A ATF2 BATF CD28 DDX50 FAM111A FRYL GOLGA8A ICOS ITM2A LRBA NAP1L4 NUP107 PHF10 PPP2R5C RPA1 SEC24C SLC25A12 UBE2L3

Column: 12967_2026_8446_MOESM1_ESM.docx-1-T_CD8_cells
Genes (32): ABT1 APBA2 ARHGAP8 CAMLG CD8A CD8B CDKN2AIP DNAJB1 FLT3LG GADD45A GZMM KLF9 LEPROTL1 LIME1 PF4 PPP1R2 PRF1 PRR5 RBM3 SF1 SLC16A7 TBCC THUMPD1 TLE5 TMC6 TSC22D3 VAMP2 ZEB1 ZFP36L2 ZNF22 ZNF609 ZNF91

Column: 12967_2026_8446_MOESM1_ESM.docx-1-Cytotoxic_cells
Genes (16): APBA2 APOL3 CTSW DUSP2 GNLY GZMA GZMH KLRB1 KLRD1 KLRF1 KLRK1 NKG7 RORA RUNX3 SIGIRR ZBTB16

Column: 12967_2026_8446_MOESM1_ESM.docx-1-T_exhausted_cells
Genes (12): BTLA CD101 CD160 CD244 CD38 CTLA4 ENTPD1 EOMES HAVCR2 LAG3 PDCD1 TIGIT

Column: 12967_2026_8446_MOESM1_ESM.docx-2-Gene
Genes (30): ADM AEBP1 ANGPTL4 ARLN BGN BNIP3 BNIP3L EMP3 ENO1 FN1 FTH1 GAPDH HLA-A HLA-C IER3 IFI6 IL32 LDHA LGALS1 LOXL2 MT2A NDRG1 P4HA1 SCG5 SEC61G SERPINE1 TBX3 TIMP1 TIMP3 TPI1

Column: 12967_2026_8446_MOESM1_ESM.docx-3-Gene
Genes (27): ADM ANGPTL4 ARLN BGN BNIP3L DDIT4 ENO1 FN1 GAPDH HLA-A HLA-C IFI6 IL32 LDHA LOXL2 MT2A NDRG1 P4HA1 PLOD2 SCG5 SEC61G SERPINE1 TBX3 TGFBI TIMP1 TIMP3 TPI1

Column: 12967_2026_8446_MOESM1_ESM.docx-4-Gene
Genes (26): ADM AEBP1 ANGPTL4 ARLN BGN BNIP3 BNIP3L DDIT4 ENO1 FN1 GAPDH HLA-A HLA-C IER3 IL32 LDHA MT2A NDRG1 PLOD2 SEC61G SERPINE1 TBX3 TGFBI TIMP1 TIMP3 TPI1
